Paper: PMC3447297
Source: Rummagene, which extracts columns of genes from supplementary tables. Genes are given as human symbols even where the study used another organism, and not in the table's order.

Column: IRT2011-126794.pdf-3-Group; IRT2011-126794.nxml--Group
Caption: two weeks apart, at 10 weeks and 12 weeks after hatch as described in **Table 2**  Overview of immunization regimenG1G2G3G4G5G6
Genes (5): BAG6 CLIC1 GPANK1 C6orf47 PRB3
